Paper: PMC5922360
Source: Rummagene, which extracts columns of genes from supplementary tables. Genes are given as human symbols even where the study used another organism, and not in the table's order.

Column: oncotarget-09-18844.nxml--Gene
Caption: On the other hand, the analysis of the physiological ligands, namely CXCL1**2**  Tabular results of a correlation analysis between CXCR4 expression and CXCL12, MIF, EGFR, GFAP, CD86 in brain metastastatic samplesLungcancer(n = 28)MIFEGFRGFAPCD68Breast cancer (n = 22)Lung cancer andbreast cancer combined
Genes (6): CXCL12, CD68, GFAP, CXCR4, MIF, EGFR
